Paper: PMC11978232
Gene lists read by software from the paper's tables and supplementary files (Rummagene). Names were converted to human gene symbols, whatever the organism studied; row order is not kept.

Column: pgen.1011629.s009.xlsx-S3_Table_-_BTN_vs_heme_gene_up-uniprot
Genes (1897): DCN, CHST1, HELQ, DNHD1, KCTD6, SULT1C2, KLHL6, TMED2, UVSSA, SGSM1, TEKT1, PPOX, TBCE, RBM34, NOB1, EXOG, ROGDI, TUB, PGM1, INTS7, ABCD3, HMCN1, CDC23, LTN1, ACBD6, POLR3A, TAAR1, LCA5, ACYP1, DRAM2, DDX46, SSUH2, PCGF3, TM2D1, SCO2, AQR, SULT1A1, TMX2, RELN, SELENOK, TRIM2, OMA1, KISS1R, NELFE, CPT2, PRPF18, PRC1, AVIL, TRMT6, HSPA9, ODAD4, QNG1, NSUN4, CORIN, TGS1, HES4, ALDH18A1, SKA2, MBOAT7, VPS50, KDM1A, ANXA7, CD22, TRPV3, ERO1B, FBN1, PPP1R2, MADD, RALB, VBP1, DPH1, XRCC5, XRCC1, MED28, NDC1, SRP72, PUS7, U2SURP, LAS1L, PCIF1, TTLL6, CLRN2, NEK1, BRAT1, TACR3, PBLD, AGO2, FNTB, STK36, MED31, STPG1, NT5C1A, TNPO3, GLRX5, SRP14, NOP53, LRP2, XPOT, TMC7, SMC4, ZBBX, GID8, SACS, TYW1, MOXD1, PPIL1, ANO8, UTP6, CHD5, CHST4, HEBP2, MUC4, NOL4, PIGK, UBE2C, NOC3L, KICS2, MITD1, CSAD, TDRD5, DACH1, EDC4, BORA, PHGDH, GREM1, DDX52, MID2, RBFA, PUDP, SCLT1, LYRM7, CLPB, C2CD3, HK2, ALDH5A1, MEP1B, SLA, QRFPR, PRPF31, RNF44, ZMYM1, SAMD9, ZER1, TAF6, POLR2G, IFT54, TIMM22, THADA, SUMF1, MTAP, RPF1, COA8, ABHD8, PCSK1, KLF18, MFN2, ECE1, CNGB1, IDH3B, MED22, RBM4B, SMG7, STUB1, ERCC6, BRSK2, VAT1L, SAT2, RFX6, RWDD4, GHITM, BAZ1A, ETNK2, RPN1, PP2D1, PARP2, GGPS1, SBDS, CKAP5, RITA1, HSBP1, PEX12, PTCD1, DYDC1, PDCD2, TGM1, NR1D2, PIN1, QPCT, PWP2, DZIP3, PEX6, YIPF1, ASCC2, FBXO40, NSA2, GOSR1, WDR77, HHAT, DHX35, CWF19L1, DCAF7, CUTA, FABP1, ISX, FOXF1, SRRT, POLR1D, THOC3, ECSIT, MTSS1, CUL1, BBS5, RSF1, MARF1, SSPN, OIT3, SWI5, BDH1, GET4, LHX9, TAF13, UNC5A, RCCD1, UTP3, SNX12, TSR2, ZNF79, CLU, PPWD1, COL4A3, ADCY1, CTR9, DDX27, INTS5, BDH2, NAT10, GSTM5, RFT1, POFUT3, CR2, CPSF3, CHTF8, NEFM, CCDC9, COPA, NLRC4, TRNT1, APTX, NPHS1, ORC6, SLC25A26, DEGS1, DRAM1, SURF2, RGSL1, MRC2, COG2, ZFAT, CERS2, STX16, FLAD1, NSUN6, EMG1, UBE2T, EMC6, XPO1, E2F4, CCN4, PTPRC, EMC4, MAU2, CENPT, TWNK, SNX24, DMXL2, TTLL1, MYCBP, STT3B, VWC2, VCAN, IFT27, LDAH, ODAD3, ORC5, TIMM21, RECQL5, DCP2, XPC, TTC24, CDY1, GPAT4, WFS1, LRIG3, HNRNPK, TRAF3IP2, VEPH1, OSGEP, GBP7, MSRA, MANBA, SETD4, C1QC, PEX7, LRWD1, XKR6, RAD51, PRDM5, GALM, DTX3, TPH1, PTPA, KMO, ANK3, NOP58, SELENOO, KRABD2, NEMP1, GHSR, ASH2L, NUP85, UTP4, TAF1C, NMT2, AIMP2, SLC24A4, GPAM, DFFB, IQCH, DHX29, MEST, DDX10, MMP14, MCAT, CBLN1, WHRN, PLK1, TLR2, CD109, FOXL2, ORC2, CERS4, WDR25, CENPL, KIF4B, WDR3, SRP19, C1D, CPXM2, STX18, EIF3M, PRB3, RTCB, NKRF, TUBGCP4, FEN1, CRY1, PIGP, TAF12, QDPR, YAE1, RGS3, TMTC4, DHX36, POLR2B, WDR83, PDE9A, ALG6, NGRN, FCGBP, SLC44A1, NLK, ANKAR, CMPK2, PGBD4, RP2, NRF1, FSTL1, H2AZ2, SLC61A1, SNED1, GCH1, KY, ACOX1, GRIA2, MUSK, FMO5, NR3C2, VRK1, RAD52, CIP2A, FBXW2, ZNF83, SMARCB1, PIGA, SRSF3, FRMD6, NCDN, CENPX, ECPAS, IMP3, UBA5, SRA1, KNOP1, TENM3, DMAC2L, SPAG8, ZGRF1, GAR1, ACLY, KLHL27, MNX1, TECR, TCF20, TRPA1, IVD, THYN1, BLMH, IL3RA, MTF2, SPON2, RBM26, CAND1, IMP4, PIGO, PPARG, COQ6, PTH2, TYW5, PTER, NIP7, RASA3, CSPG4, NT5M, MIX23, GALK2, UFC1, RAB28, PCGF6, NCKAP1, SYCP3, CBR1, MPP7, NWD1, NAV3, HINT2, CSMD1, BUD13, CUZD1, DPH6, FDPS, SAXO5, MIB2, ACOT8, TADA2A, MGST3, COG1, GPN3, OPCML, RRN3, RUSF1, FBN3, VPS4A, SDR16C5, PREP, TMPPE, LEO1, HERC2, GRWD1, PCSK2, COG7, UBAP2, FBXW7, GRIN1, TGIF1, MELK, TOR1B, GLIS3, XRRA1, VDAC2, AHR, THAP4, CSTF3, AOC1, RMI1, MTG2, GBP1, STK31, COX15, PHAX, RNF139, MPEG1, ACSM4, DTX3L, RSPH9, TTC7B, ASB13, WDR33, JAK2, RBM14, NHEJ1, TACR1, VPS51, ADCY5, GLTP, ACADL, LIN52, SF3B1, ELAVL1, TAF1A, TNKS2, OSTC, EBPL, WDR17, PAM16, GALR2, LSM4, TRAF4, AURKA, CSTF1, NVL, NOLC1, CCNH, CSE1L, NUDT9, C11orf65, BEX3, GNL3, CCAR1, FBXO7, SULT6B1, CTIF, SPMIP10, CRIPT, WDR75, HDAC1, SULT1A2, ATOX1, POP5, STRC, TRAP1, MPI, EIF2A, LYST, MRI1, GRM5, RDH11, ADAR, LMX1A, ALG14, MTPAP, EPDR1, FADS6, WDR5, SLC25A28, PIBF1, CLHC1, ASTE1, SVOP, CDIN1, CDK10, PYM1, TBX1, SSRP1, P4HA1, UCP3, BMP1, NOP2, GFI1B, RAB34, ING1, FUT3, FBLN5, C1QL4, SULT1E1, LRP1B, URB2, SIK2, NPLOC4, CFAP221, HAUS7, JMJD4, TBCA, FAT4, RIOK1, MSRB1, BTBD2, RPGR, GHDC, MED16, CEP83, PRG4, DHX15, SLC10A2, RBM19, GSTT1, PEG3, AGFG1, TIAL1, ABCF1, EHMT2, TCTN2, ASCC3, NETO2, OLFM3, LSG1, HCCS, PALB2, EAPP, BRD8, LIN37, SLC52A3, NEDD1, TLCD2, AOC3, FEM1C, TMCO1, IPO5, EVC2, PTGES2, ACSM3, INO80, BRCC3, SLC67A2, APLF, TFPT, KRI1, RBM42, ERCC2, SLC46A1, MFSD8, DHX37, EXO5, SPEF1, RBMX, RBM28, BBS4, ALG3, HMCN2, UBAC1, ZBED1, XKR4, BTBD8, CENPA, SNRPD1, HSD17B8, UBE2O, PRODH2, RCC1, PALLD, B9D2, TIMM44, FUT2, FRAS1, GSTO1, KIFBP, NR1I4, KDM3B, NKTR, DNER, TTLL3, AIRIM, CEP89, EGLN1, PIGS, MYDGF, KDSR, MPC1, ILKAP, DHX8, THOC5, PLAC8, TCTN3, AFG2B, POLK, C1QBP, MAK, DDX56, PARG, ATG7, WFDC1, NLGN2, SRPRA, BAG6, GNS, RPAP3, STX6, VASH1, TEK, BTBD6, GPS2, ZMPSTE24, FBXL6, TOR1A, SLC12A7, DISP3, CHST5, ARK2C, DDI2, FBXO15, TAF6L, CALU, CPEB4, STAG1, SYT11, NRP2, PHRF1, PGAP4, LRP1, UQCC1, STAC3, MYEF2, DMBT1, GUCD1, ENDOU, FHDC1, DDX49, DRD5, NUDT8, EIF3C, DRC8, TEX52, PRPF3, ACAD9, TBL3, WDR6, WWOX, GAS2, ASZ1, SELENON, SF3B6, RPA2, ABCA1, TRMT61A, CSNK2B, MCM3AP, CENPE, PLRG1, TDRD1, UBR3, MEIG1, NPR2, TUSC3, PDXK, BTRC, PTCD3, ACSL4, CNDP2, DDX11, SF3A1, GKAP1, RANGRF, JMJD8, OXSM, KLHL9, CARM1, PRKDC, SRR, SPEF2, DUS1L, TNK2, CTRB1, NPHP3, PHB2, CLPP, CPNE8, EYS, EZH2, EDAR, ITGAM, JADE1, FBXO11, CHIT1, RPP40, VPS39, RBM45, TRPM2, SFXN5, PIGN, MTX1, PRDX5, CIRSR, XPO4, NCAM1, DAZ2, RIOX1, ARL1, CENPS, DSCC1, NUDT21, HUWE1, TIGD4, NAT9, WDR31, APEH, MFSD1, PAX6, WDR76, XRN2, EIF3A, RAD18, POLR1E, TAF5L, TTPAL, RPF2, WDR93, MSRB2, SPMIP11, CRADD, GSPT2, SF3A3, SKIC8, TRPV6, CUTC, CDC20, UQCRC2, FURIN, DRC1, MED18, MED19, TBL2, MYO19, MET, PIF1, TEN1, PTPRK, POLR2D, RRBP1, RHEB, ADGB, ROBO1, DUS4L, CEBPZ, G6PC2, DTWD1, SPRY3, SLC32A1, MCM4, GPR19, DDX31, UCHL3, TRIM3, THRB, HHEX, VPS29, CCDC88A, CDKL2, NAF1, DCPS, RIDA, DHX16, RBP2, STPG2, MMGT1, FKBP2, GYS1, TERB2, TOB2, CHD1L, RRP1, TAOK1, DHX38, ZBED4, SEM1, GCNT2, RWDD1, FOXM1, MEOX2, GORAB, PWP1, FPGT, GPC5, RADX, DDX42, PDCD11, TTC6, MIIP, GRIA4, G2E3, ICE2, DCLK3, TRIM71, MYG1, BAP1, FAIM, AIFM1, PPIH, UBE2S, SASS6, TAF8, POLR3E, JAGN1, ORC4, PECR, IFT46, WDR35, CHD3, FUBP3, HOOK3, ZNF45, MYORG, DECR1, ADPRH, ENPP4, PPARGC1B, INIP, GATC, MESD, RORB, MED24, HOATZ, NOP16, NOP56, ORC1, ARX, ARL3, TUBGCP5, RFC4, GDAP1, HRURF, TNKS, SHPRH, SPR, NEK4, CPED1, BCO2, PPT2, RRP12, DDX54, CLCN6, TSSK2, SULT1C4, GSAP, RAC1, RNF34, C22orf23, LSM7, BBOF1, BRCA1, TTLL5, CTDP1, COX19, OPA1, OBI1, RBX1, FBXL2, TONSL, PCGF1, PINX1, POP1, CRYL1, CDHR1, TTC27, THOC6, SENP1, ST7, POC5, TCF4, DPY30, UTP11, SPCS1, SULT1B1, SPO11, TSSK4, ACAA1, SFRP1, MCM10, FKBP8, CYB5A, GPR83, DNAJC5, CPSF2, SOX14, FUT8, PIP, EPHX4, SCRT1, GPAA1, EDRF1, LIPG, TSR1, PAWR, SMC3, RYK, FGL1, NUP43, ANXA6, HYLS1, GPM6A, UNC5C, CDCP2, MORN5, MGST1, DDA1, CAV2, LMAN1, PGAP2, SFR1, DAD1, POLR2I, CEPT1, GNPTG, CILP, CHST8, NPFFR2, LZTS2, SLC6A3, PEMT, MACF1, PHPT1, ORC3, ALG13, WRAP53, NAA80, DHRS7, ERAL1, TLL1, CDC37, POMT1, ABCG5, SUPT4H1, JKAMP, OPN4, IFIH1, RB1, RNF26, SLC51A, ISY1, DET1, GTF2B, AP2B1, AQP11, DTWD2, PSMG2, NOL6, MED8, ATR, WNT9A, BBX, FKBP4, DERL1, SRRM2, ATM, AP2M1, MRM3, SNRPA, FOXK1, ASNS, DHDH, MYO15A, SCARF1, LRP5, MFAP1, SMO, HOGA1, DDIAS, LMF2, NSD2, TSC2, GCNT1, SRSF4, ZNRD2, NXNL2, CIMAP2, PRPS1, MTO1, GCNT3, CIAPIN1, NRBF2, HYOU1, MAEA, AIDA, PPIL3, TBP, MTHFS, TRMT1L, MCCC2, KCTD7, BOP1, TRPM3, SPIDR, TLCD5, SF3B2, BTAF1, FSIP2, SNAI2, UBTF, FANCM, AMZ2, VLDLR, EDEM2, TPRKB, DRC9, PEX26, UBE4A, HYKK, ARL2, TNPO1, CHIA, MUC22, AGPS, QTRT2, DHX34, HDAC3, MUC1, DOCK7, ITPA, THOC2, SLU7, ZNF875, CCT6A, GGT1, ODR4, WDR27, DHX33, YLPM1, RBM22, TTC23, MEGF6, NOL11, DDX17, CCZ1, PIGF, UBAC2, GRM4, FABP7, AHCTF1, SRBD1, ODAD2, LRGUK, RTTN, GALE, PRMT1, TNXB, SMG6, BMS1, ARL4A, STRAP, G3BP2, SCAP, INTS11, PELP1, KRR1, ZPR1, CSTF2, ISCU, LONP2, GZF1, NOM1, TNNC1, HCFC1, ATG12, ADAT3, MFGE8, CEP78, SPG7, PLS3, FBF1, TXNRD1, DERPC, PTGR2, FIBP, FOLR2, AAMP, BBS12, DDB1, ELOF1, DGKB, BHMT, HELZ, ELP1, ROBO2, RBKS, LITAF, TAF11, SCYL2, HAUS6, COQ9, TIMM23, ABCE1, TAF9, PALD1, AK2, UFSP2, NPHP4, MRC1, PAPSS1, CETN3, CMTR1, P2RX7, TWSG1, MRM2, CDC7, RCE1, PLCL1, DAW1, NUF2, YIPF6, UTP20, SF3B4, CCN6, RRP36, KIF6, TTC28, MFSD6, SETD6, KIF11, PFDN1, TBX15, TBATA, AP4E1, SDF2, SCP2, BARD1, KCNN2, EXD2, RGS22, HAT1, NOA1, RTRAF, NEK8, FAS, PIN4, LNX2, TPP2, ELOB, ABCA5, ATF6B, POLDIP3, PEX19, SKIC2, PMVK, GLRX3, U2AF2, RPTN, PXDN, SYT7, NHP2, BAK1, TUBGCP6, CDK1, SCRIB, MTREX, IFI44, ELF1, DCTN4, AAAS, ARMC9, MSL2, SLC30A6, RNF41, MC4R, TEX10, TPD52L2, HPGDS, ACOT7, NAA25, NOL10, CUL2, BAMBI, MCPH1, HDHD2, PDX1, KPNB1, LAMA1, ACSF2, OVCA2, CRLS1, DUS3L, P3H1, DMAP1, TRMT1, DPH2, BHMT2, ARMC3, AIP, XIAP, PTPRO, PPM1L, HACL2, INTS12, SIN3B, MIPEP, VWA2, ISM1, PLD6, SDE2, DOCK9, CUBN, SLC25A32, GRHPR, MICU3, TPCN1, HM13, XPO5, RAB1A, PGM3, BPNT2, MOK, BUB3, INTS9, OSR2, ACTC1, YIPF5, WNT5A, MAX, ARMC8, BMI1, SPP1, PDZD8, FBXO22, SLIT2, BIRC7, TTL, UBR7, SVIL, CASP7, BOLA3, OFD1, DCDC1, NUP88, SENP6, HMGB3, NLRP2, GPX1, MAGOHB, TTC29, ID2, IQCE, ALDH7A1, MRTO4, PDE6D, ERH, PTK2, PCLAF, TTC38, BSCL2, DUT, VPS18, PHF6, CDO1, PRPF19, GLYR1, ALPL, SYK, WDR91, EDF1, NOC2L, GLRA2, IPO9, TAB1, TIMM9, MTF1, CDIPT, IFRD1, TOP3A, NSUN2, MSMO1, GVQW3, DPCD, ULK4, ANK1, TPCN2, RRS1, ALG5, PAM, PDPK1, PROS1, MCM7, VWA3B, MATR3, SPAG7, PLP1, SUPT5H, UTP15, PRDM1, ABT1, RNF17, FAT1, HDAC6, CPSF1, POLR2A, TAF7, DRC2, POSTN, MZT1, MTFP1, TDRD3, APMAP, TRMO, NWD2, PIGM, CERS5, HLF, USPL1, FEV, SART3, RFC1, HIRA, GLB1, FBXO25, HMGCL, MATN1, RBM17, GPR12, WDR43, H1-3, HBP1, GCNA, FBP1, ZNF81, THOC1, PHB1, PPP5C, WDR38, HERC1, DCXR, PARP1, NCS1, CNGA3, COPB1, APEX2, GPC1, KIF1A, IRX6, ENC1, TACO1, PSMD2, SRSF2, XAB2, FAHD1, IP6K2, PRRT1, INTS10, DCAF6, PPM1E, CNBD1, GATB, TRUB2, DRGX, LTO1, RIC8A, TCHP, OXA1L, SMYD5, KIF24, FOCAD, CPT1A, CEP43, MTBP, AMN1, SMOC1, FOXB1, RBBP9, WDR87, FBXO21, SAMM50, DDX47, CLOCK, SULT4A1, DHRS1, ECT2L, LRRC9, HMGB2, SLC33A1, TLL2, CADM4, GCN1, ZNF91, MMS19, CNTLN, ACAD8, GBP2, ZMAT5, DKC1, TDG, CRCP, ATXN3, AVEN, LAT2, CTCF, RBBP5, ACE, AKAP1, CNBD2, PSMD6, WDR55, PNKP, DCPH1, NEFH, BCL7A, ISCA2, ERCC4, CCDC6, CLXN, CD9, NOP14, EME1, MED23, MTRFR, RIMS2, RSPH1, PHF10, MIEN1, ZFYVE28, TFG, GNPTAB, SNIP1, NXN, APOB, ABCF3, SGTB, PCSK5, CWC25, CFDP1, ACSL1, WDR12, SPSB3, WDR36, TPMT, SAMD8, SASH3, TEDC1, PIGG, CHST9, PTPRT, LYRM4, LEKR1, USH2A, ELP2, CCNF, XPO7, PUS3, PUM3, DBR1, BCCIP, IFT57, RERGL, MUC5B, EMC2, MUS81, NFXL1, NPR1, RPP21, TMEM67, HPDL, CIMAP3, PAOX, RRP15, ALG2, OTOF, CPNE9, SVEP1, RFX4, CSN2, NUBP2, DEDD, FRRS1, HNRNPL, CNFN, MORC2, HARS1, UTP18, KIF2A, PHF12, MTX2, LIN54, CEP70, TTLL9, ARL16, NUP62, RDH13, PA2G4, BCAS2, ATRIP, MBD2, HEXB, COPS4, TERB1, PLCE1, CIAO2A, TSLIG1, RPA1, DIO2, PTGR3, EIF3H, COPS8, DNPH1, DLEC1, NCAN, STK33, MARCO, SLC30A7, SRPRB, ASPDH, SFXN1, LZTR1, RNF38, FITM2, HID1, SF3B3, RHOJ, SAFB, GRINA, CINP, KCNQ1, RPN2, PRR12, ADPGK, ARSB, SMYD3, FBN2, SHQ1, EMC7, ATG3, POLR3B, POLR1F, NCLN, TTC12, PGAP1, MPHOSPH10, TDRKH, LRRD1, CD209, RBMX2, SUSD2, SNRPD3, GPN2, FUT1, RAB35, SCN2A, MDM4, MCM9, KCNJ5, FAXC, ADCY9, STAR, HEY1, GRIK3, NGB, KCNK1, ZAN, APOD, COQ8B, CDK5, API5, FANCI, VWDE, NCOA5, CAPSL, CPAP, EMC8, TMEM259, CASP3, USE1, EMC10, OS9, PCM1, SNRPD2, FAIM2, EIF3L, UBFD1, CBLN3, PLCB4, NSRP1, DUXA, AFG2A, DDX18, IDH3A, UBE3D, PPIL4, PSME3IP1, AFG1L, GET1, ADRB2, NMD3, CCNQ, EFEMP1, NIT2, CHTOP, MIS12, ETHE1, BLM, BUB1B, CTC1, C1QB, NCBP3, DRC10, HTT, DTD2, OPRM1, SNW1, ZNF592, RCL1, HACD3, NPRL2, PUS10, RIGI, EXD1, XYLB, EVC, STPG4, RBM8A, VWC2L, BUD23, DHFR, NFYA, COQ7, NOL9, ING4, THPO, THSD4, PSMD7, WRN, ILF2, CSMD3, MORC3, SUMO3, RNF10, HSD17B10, MGME1, PSMA8, PDZD7, DIS3, MMP16, POLR2J, NENF, RPGRIP1L, XDH, PAN2, RMND1, VPS53, SGF29, NOL12, KIF23, DHRSX, MED4, ALDH2, TSFM, STX8, PI4KA, CDC40, TMEM150A, WDR46, FBXO6, TTC13, SMU1, ETNK1, CYLD, BOLA2, CLCN7, CPSF6, TFAM, LRIG2, ADCK1, ERI3, ABCB6, DDC, HDDC2, TEX14, MEAK7, TUFM, HTN1, DNAI3, EFL1, EFHC2, DCAF1, ZC4H2, CXCL8, FMC1, POLR3F, ZMAT2, HELZ2, CHFR, MED29, MSH3, CCND2, PMS2, FBXW8, GRIK2, UBA3, RPP30, CENPM, NRDC, HERC4, VDR, STMN1, SVOPL, SLC25A27, CEL, MCCC1, MTRR, CLN6, MAL2, RYR1, SMAD3, CAV1, NRDE2, NSUN7, HAUS8, TAPT1, WBP11, PQBP1, CENPF, MKKS, NTAN1, MED7, RORA, COQ2, ECD, PTPRM, ANAPC5, PTPRA, PDIA6, WDR24, CNOT2, SUPV3L1, PDE2A, KMT2A, HAUS3, FCF1, OAS1, LSM8, AGRN, HVCN1, TBCB, PPIB, GON4L, NTPCR, ANO7, PTPRF, RNF14, PIGH, PANK1, JMJD7, VPS72, DNAL4, PTPRS, FBXO41, ALG12, TCF25, IFT22, UTP23, HPF1, HYDIN, FGFR4, DFFA, PRRC1, PIGU, MTOR, SVBP, ACOT9, PGAP3, NLE1, TLR4, RNPS1, DCTN1, AUP1, SF3A2, MSH2, PDRG1, ALLC, KMT5A, AATF, EIF3I, HDDC3, NGLY1, INTS8, HGD, DCUN1D1, HMMR, DISP1, IFT25, TRIL, MDN1, TRIM24, PLB1, CCNK, NR2E3, NOL8, USB1, WDR18, APEX1, FOXJ3, PTPRE, TKFC, SLC25A15, DPF3, DCTD, PCDH1, DDX24, POLH, PGM2, TRMT5, LMF1, DRC4, INSC, SS18L1

Column: pgen.1011629.s013.xlsx-S7_Table_-_MarBTN_vs_MtrBTN2-uniprot
Genes (29): VWA2, HES1, CDC42, SPR, FRRS1, FCN2, TRAF3IP2, MET, CBLN3, TLR4, CCKAR, LRP1B, CASP3, PTPRF, PTPRA, CHIA, LRP1, C1QL2, BOP1, SNED1, GALM, ZAN, PTPRQ, DRAM1, DCXR, AK1, DCC, HSPB1, NGB
